Paper: PMC4447496
Gene lists read by software from the paper's tables and supplementary files (Rummagene). Names were converted to human gene symbols, whatever the organism studied; row order is not kept.

Column: v1.xml-Table_1-Gene_Name
Genes (8): CD44, CDKN1A, FOXO3, HIF1A, LPL, MYC, NFKB1, THY1
